Paper: PMC10808799
Gene lists read by software from the paper's tables and supplementary files (Rummagene). Names were converted to human gene symbols, whatever the organism studied; row order is not kept.

Column: fgene-14-1272912.nxml-TABLE_2-Gene_variants
Genes (29): STAT3, STXBP2, CXCR4, RTEL1, CTLA4, KMT2D, FOXP3, CD40LG, BACH2, PIK3CD, LRBA, LIG1, PMS2, BTK, TCF3, NFKB1, IKBKG, LIG4, CIITA, IKZF1, PIK3R1, PMM2, JAK1, NFKB2, IRF2BP2, WAS, ADA2, AICDA, TBX1

Column: fgene-14-1272912.nxml-TABLE_3-Variant
Genes (8): NFKB2, CTLA4, RAG1, JAK1, PIK3R1, TCF3, BACH2, TNFRSF13B

Column: fgene-14-1272912.nxml-TABLE_3-Unnamed_3
Genes (10): DOCK8, IL10RA, PMM2, IKZF1, RAG2, TNFRSF13B, STAT3, POLE, TBX1, DCLRE1C

Column: fgene-14-1272912.nxml-TABLE_7-Gene
Genes (13): PMS2, CD40LG, TCF3, NFKB2, IKZF1, TNFRSF13B, DCLRE1C, IL10RA, TMPRSS15, PIK3R1, LRBA, NBAS, BTK

Column: DataSheet1.PDF-1-IKZF1
Genes (9): IKZF1, LIG4, KMT2D, JAK1, IL10RA, IRF2BP2, IL7R, LIG1, LRBA
